Source: Rummagene, which extracts columns of genes from supplementary tables. Genes are given as human symbols even where the study used another organism, and not in the table's order.

Genes (37): ATP1A3, BCOR, CACNA1G, CPAP, CPLANE1, DDR2, ENPP1, EP300, ERCC6, ERCC8, ESCO2, HSPG2, IKBKG, INPP5E, LMX1B, LRP4, MAB21L2, MKKS, NAA10, NARS1, NFIX, NKX2-1, NOG, PLCB4, PNPLA6, RARB, SMCHD1, SOX3, TCTN2, TET3, TREX1, UNC13A, WASHC5, WDR35, WNT10A, ZMPSTE24, ZNF423
Column: mmc1.xlsx-Supplemental_Table_1-Gene

Genes (97): ACTL6A, AGO2, ANTXR2, ARL13B, ARSL, ATP1A3, BCOR, CAMK2G, CDC45, CDT1, CPAP, CPLANE1, CSNK2B, DCAF17, DDR2, DPH1, ENPP1, EP300, ERCC6, ERCC8, ESCO2, GATAD2B, GEMIN5, GPAA1, GRIA2, H3-3A, H4C5, HSPG2, IFT122, IGF2, IKBKG, INPP5E, KMT2A, KMT5B, LIFR, LMX1B, LRP4, MAB21L2, MAPK8IP3, MED27, MYMK, MYO5A, NARS1, NCAPG2, NEMF, NFIX, NKX2-1, NOD2, NOG, NRROS, OGT, ORC4, ORC6, PAX7, PBX1, PCGF2, PIGU, PLCB4, PNPLA6, POLR2A, PPP1R12A, PPP1R21, PRG4, PRR12, RAB27A, RARB, RPL5, RPS19, SH3PXD2B, SMARCAL1, SMCHD1, SMG8, SMO, SOX3, SPEN, SPTBN1, SPTBN4, TBX5, TCF20, TCTN2, TET3, THOC6, TMEM237, TRAPPC4, TSHZ1, TXNL4A, UBE3B, UNC13A, UNC80, USP7, VARS1, WASHC5, WDR35, WNT10A, WNT5A, ZMPSTE24, ZNF462
Column: mmc1.xlsx-Supplemental_Table_2-Gene

Paper: PMC12151239
